Paper: PMC10521505
Gene lists read by software from the paper's tables and supplementary files (Rummagene). Names were converted to human gene symbols, whatever the organism studied; row order is not kept.

Column: 13578_2023_1134_MOESM5_ESM.xlsx-Sheet1-MotifMatrix_seqnames; 13578_2023_1134_MOESM5_ESM.xlsx-Sheet1-maxDelta
Caption: of fragments per cell was 13704, 61.7% of fragments overlapped with targeted regions, and **5**  Additional file 5: Table S3. Prediction of Transcription regulators based on GeneScores
Genes (696): SOX21, MESP2, NPAS2, USF1, MEOX2, HOXC10, HOXB7, DBP, GLIS1, FOSL1, TFDP1, MAF, NHLH1, HOXC8, ETS1, HOXA2, JUNB, HMGA2, IRF3, PAX9, KLF12, RXRG, POU6F1, GATA2, SOX15, CREB3, GFI1B, SOX30, POU4F3, MLXIPL, BHLHE41, PKNOX1, ATOH8, FEV, CUX2, IRX5, REL, SP2, BACH2, BCL11B, SRF, NFIC, NR3C1, RBPJ, FOXN2, PRRX1, PROP1, TBP, ONECUT1, MEF2A, PLAG1, HMX2, HEY1, KLF9, ONECUT2, MYBL2, HOXA11, EMX2, HOXB3, TCF7L1, NR4A1, NFYA, HOXD12, PAX1, AHCTF1, GABPA, NPAS4, PAX3, NPAS1, FOXP4, NEUROD1, EBF1, DLX6, SNAI3, HOXA6, PGR, OLIG1, TWIST1, BATF3, STAT1, TBX19, ZFP42, HNF1A, ARID5A, SOX11, HOXD8, HOXD13, LHX9, FOXD4, RFX5, ISL2, TLX2, PTF1A, SEBOX, IRF7, ELK3, NR1H4, MYF5, SNAI1, E2F8, ZBTB4, TCF21, CLOCK, CREB1, FOXD1, BBX, LHX1, HOXB13, LHX6, FIGLA, SCX, LMX1B, SIM2, FOXI3, FOXE1, MAFB, SOX4, CREB3L2, MYC, HAND1, HSF4, GCM2, KLF2, GATA3, POU1F1, HOXB8, TCFL5, MNT, FOXM1, PHF21A, NR1D1, HOXC11, HOXA5, HES7, SOX9, ZSCAN10, TBX2, ZBTB7A, ATF6, ELF5, HSF2, PLAGL1, MEOX1, CREB3L3, MAFK, DRGX, ERG, SP7, MYB, SPZ1, FOXQ1, HEY2, RFX2, MGA, SMARCC2, NR4A3, ETV6, ZNF219, KLF14, TLX1, EN1, TCF7, TFDP2, NR2C1, HES1, NR2E1, MTF1, SHOX2, IRX6, FOXA1, ATF6B, SIM1, HOXA13, ARNT2, EGR1, NOBOX, MZF1, IRF6, CIC, PBX1, TBX20, POU2F2, DMRT2, FEZF2, E2F1, ETS2, ID3, ID2, MEIS1, ID1, BCL6B, KLF6, FERD3L, SPIC, SMAD1, VAX1, PPARA, VDR, POU4F2, TCF7L2, KDM2B, GLI3, NR6A1, NR5A1, SMAD5, KLF7, HNF4G, ELF1, PRRX2, FOXK2, IRX4, EVX1, ID4, ATOH1, GSC2, KLF1, HMX3, HES5, RARG, PAX5, ARNT, MEF2B, DNAJC21, DMRT3, ATF7, MAFA, SREBF2, DBX1, SIX2, TBX22, CEBPE, OSR1, GLI2, MEIS2, ESR2, SIX4, JDP2, HOXA4, MYBL1, PHOX2A, NFE2L2, POU3F2, HOXC12, IRF1, NANOG, ZKSCAN5, PITX1, SOX7, ESR1, NRL, SPDEF, JUND, CREBZF, KLF16, AHRR, ASCL1, BARX1, HOXD11, GMEB1, RARB, DMBX1, ARX, TBX21, TLX3, STAT6, IRF4, NEUROD4, ZIC2, POU3F1, ZBTB49, KLF8, ESRRA, BHLHA15, NFAT5, E2F7, GLIS3, ATF1, SOX5, NR4A2, SOHLH2, DLX2, HLX, RELB, ZKSCAN3, IKZF4, HOXA9, LBX2, RFX6, NEUROG1, ESRRG, FOXO3, STAT5B, SCRT2, JUN, MBTPS2, AHR, EGR3, IRX1, SPIB, AR, BHLHE22, OSR2, FOXS1, MSX1, HOXB9, NFIB, MYPOP, BHLHE40, MYOG, CTCF, MEF2C, LHX5, E4F1, MESP1, XBP1, CXXC1, HIF3A, KLF15, CDX4, GATA6, FOXL1, MECOM, MEF2D, IRX2, CRX, SMARCC1, HAND2, SP4, POU3F4, SMAD3, MYF6, DDIT3, HMG20B, TBXT, LEF1, NR1I2, HNF1B, KLF4, FOSB, TERF2, ZSCAN20, HIVEP3, ATF3, EGR2, YY1, NFE2, ARID3B, SOX14, RFX8, DMRT1, RFX3, RXRB, SREBF1, HMX1, RELA, NFATC1, ELF4, TBPL2, OLIG2, NOTO, FOXO1, ZNF148, EN2, FOXP2, ATOH7, SOX13, SP8, PITX3, E2F4, REST, NR3C2, POU4F1, PITX2, ZBTB3, GATA1, HOXC4, RFX1, NR1I3, ARID5B, CEBPB, HOXA1, HOXB2, FOXJ1, VSX1, EHF, ISX, NFIX, HOXA10, HOXC9, ZBTB7B, SP6, NFKB1, SNAI2, SP1, FOXO4, PRDM11, TBX3, HOXA3, TEF, RFX4, GATA5, MYCN, BATF, RUNX2, NFE2L3, PPARG, LHX8, PBX4, SIX6, ARID2, FOS, HHEX, ZBTB12, ZBTB6, OTX2, BHLHE23, LYL1, LHX2, PBX2, VSX2, NR2C2, CENPB, LHX3, ETV5, HOXC13, MYOD1, WT1, ZBTB7C, RFX7, HEYL, ZEB1, HIVEP1, E2F3, FOXD2, SOX12, DMRTA2, GBX1, PRDM1, IRF5, DMRTC2, CEBPD, TCF15, HOXD3, SP3, MECP2, INSM1, RAX, DBX2, TP53, SIX1, TEAD3, DLX5, ELF2, YBX1, HIVEP2, SOX2, CTCFL, BACH1, ETV1, ESRRB, FOXJ2, ELK1, KLF10, NR5A2, MBD2, ZFX, FOXH1, PAX6, ERF, SIX3, EMX1, NR1H2, HIC1, MBD1, OLIG3, MAZ, BCL11A, NR2F1, SP110, PATZ1, DLX4, SOX18, FOXB2, IRF2, HSFY2, HOXC5, RORA, HMGA1, TBX1, NFE2L1, TGIF1, ALX3, NAIF1, HMBOX1, HDX, BCL6, SP9, LMX1A, HOXD1, THRB, RORC, ATF4, NR2F6, NFIL3, BMAL1, HOXD9, PAX2, NFIA, PHOX2B, PDX1, POU6F2, FOXP3, NR2E3, ASCL2, POU2F3, FOSL2, EGR4, PPARD, HOXB5, DMRTA1, HOXB6, FOXN3, LCOR, TAL2, ARID3C, OTX1, EVX2, SOX3, NFKB2, SOX17, ZIC1, NR2F2, PBX3, HESX1, SIX5, NHLH2, CREM, TBX10, ETV2, PAX8, HES2, CUX1, SOX8, FOXG1, SP5, NPAS3, KLF5, MYT1L, FOXC1, NEUROG2, RARA, NFATC2, UNCX, SMAD9, STAT2, PKNOX2, CDX2, HBP1, HNF4A, KLF3, UBP1, MNX1, MIXL1, OVOL2, LBX1, HLF, TBX4, TBX5, ATF5, SP140, FOXI1, FOXE3, FOXD3, MAX, GRHL1, DLX1, SOX10, HIC2, FLI1, BARHL1, BARX2, KLF11, ALX4, SCRT1, CDX1, SOX6, RREB1, ONECUT3, THRA, ZIC5, FOXO6, TBX18, MAFG, TGIF2, ALX1, RUNX3, IRF9, OTP, GSC, PRDM4, CEBPG, HOXB1, SP100, FOXA3, BSX, FOXB1, MLX, FOXL2, ETV3, FOXC2, RORB, MSX2, TCF3, HOXC6, E2F2, FOXK1, SMAD2, TEAD4, POU3F3, EOMES, GMEB2, E2F5, IKZF1, YBX2, GSX1, NEUROG3, CDC5L, TAL1, HOMEZ, FOXI2, RXRA, GSX2, ZBTB1, PAX7, FEZF1, DLX3, ZFP3, NR1H3, LHX4, VAX2, E2F6, STAT5A, ZIC3, ATF2, GATA4, ELF3, GCM1, STAT3, TCF12, GLI1, NFATC4, HOXB4, NEUROD6, PAX4, GBX2, FOXA2, MEIS3, HOXA7, POU5F1, POU2F1, USF2, FOXJ3, GLIS2, STAT4, ZKSCAN4, FOXF2, OVOL1, CEBPA, HOXD10, MLXIP, MITF, NEUROD2, TBX15, ESX1, RUNX1, FOXP1, ISL1, ETV4, SETBP1, SMAD4, HOXD4, ZIC4, HSF1, NFATC3, TWIST2, KLF13, TBR1, TCF4, NR1D2, ARID3A, IRX3, BARHL2, ELK4, ZKSCAN1, MSC, LIN54
